Paper: PMC11526603
Gene lists read by software from the paper's tables and supplementary files (Rummagene). Names were converted to human gene symbols, whatever the organism studied; row order is not kept.

Column: 12920_2024_2032_MOESM1_ESM.xlsx-Table_S2_333_SCRGs-SARS-CoV2-related_genes; 12920_2024_2032_MOESM1_ESM.xlsx-Table_S2_333_SCRGs-Ensembl
Genes (333): GNG5, VPS39, CEP250, DPY19L1, EXOSC2, NUP58, FKBP15, LARP4B, TBCA, SCARB1, RBM28, CTSB, RPL36, NGDN, ALG5, WASHC4, FAM8A1, BRD2, MYCBP2, MOV10, AAR2, TM2D3, MIB1, NOL10, GTF2F2, F2RL1, FAM162A, ATP6AP1, ITGB1, COLGALT1, ERP44, RAB18, ZNF503, DCTPP1, NLRX1, NSD2, UPF1, MDN1, ATP6V1A, NUP214, EXOSC8, TBK1, SLC44A2, LOX, TIMM10, HOOK1, SDF2, RETREG3, TYSND1, NEU1, GDF15, FOXRED2, PLAT, CISD3, PLOD2, CSNK2A2, BCS1L, ELOB, TAPT1, TUBGCP2, PDE4DIP, ALG8, ZDHHC5, GLA, MARK3, MRPS27, SPART, TMED5, FKBP7, FBLN5, GOLGA7, SLU7, RBM41, ERO1B, CSDE1, ADAM9, TLE3, NARS2, NPTX1, IMPDH2, POFUT1, REEP5, COQ8B, NUP54, UBAP2L, PSMD8, REEP6, GCC2, RAB8A, HECTD1, PPIL3, RRP9, CYB5B, MEPCE, NDUFAF2, MAP7D1, CWC27, SRP54, PUSL1, CTSL, MAT2B, ACE2, MOGS, PLEKHF2, AKAP8L, GOLGA2, LARP1, TLE1, SELENOS, SIL1, G3BP1, CNTRL, GHITM, EXOSC3, PMPCB, POR, GNB1, ACAD9, ABCC1, ACADM, RBX1, ZC3H18, ATP13A3, CCDC86, IL17RA, ZYG11B, ZNF318, RAB7A, ERC1, TIMM10B, CYB5R3, HS6ST2, HDAC2, TIMM8B, SLC30A9, SMOC1, SNIP1, STOM, RAB2A, RAB5C, USP13, PABPC1, CEP135, QSOX2, UBXN8, PCSK6, FKBP10, FBXL12, AGPS, EIF4H, GIGYF2, RAB10, RAB1A, ERLEC1, THTPA, PABPC4, FBN2, RHOA, DNMT1, C1orf50, PRKAR2A, CEP68, FAR2, GOLGA3, AATF, ATP1B1, CDK5RAP2, ELOC, PCNT, TSLIG3A, NDUFB9, PTBP2, CENPF, DNAJC11, PRKACA, PDZD11, UGGT2, POLA1, SIRT5, BRD4, ETFA, PITRM1, SIGMAR1, ADAMTS1, TIMM29, AP2M1, POGLUT3, MPHOSPH10, G3BP2, TMEM39B, LMAN2, LARP7, EMC1, GPAA1, JAKMIP1, FASTKD5, CHPF2, DDX10, PPT1, BAG5, AKAP9, SLC30A6, POLA2, NINL, DDX21, CEP112, HEATR3, SLC30A7, NUP62, ATP5MG, RAE1, SBNO1, TOR1A, RAB14, NHERF1, ANO6, FYCO1, TARS2, STOML2, ACSL3, TOR1AIP1, STC2, NUTF2, COMT, DCAKD, PIGS, SLC27A2, GCC1, TOMM70, OS9, SLC25A21, RIPK1, BZW2, ZC3H7A, GGCX, TRMT1, GOLGB1, SRP72, SRP19, RAP1GDS1, NEK9, CIT, VPS11, DNAJC19, MRPS5, ARF6, NAT14, PVR, NUP88, PLEKHA5, BCKDK, CLIP4, NGLY1, TMEM97, RNF41, MIPOL1, NIN, TLE5, PTGES2, NDFIP2, DPH5, EXOSC5, SCAP, SEPSECS, CHPF, CUL2, TUBGCP3, DCAF7, NUP98, YIF1A, MARK1, FBN1, MRPS25, GORASP1, INHBE, INTS4, ECSIT, MRPS2, PIGO, TRIM59, ERMP1, SCCPDH, USP54, ARL6IP6, PMPCA, CRTC3, GFER, TCF12, MTCH1, RALA, WFS1, HS2ST1, NPC2, ERGIC1, AP3B1, PRIM2, CSNK2B, GRPEL1, TBKBP1, SUN2, EIF4E2, UBAP2, PKP2, AKAP8, HMOX1, PRKAR2B, EDEM3, AP2A2, IDE, NUP210, POGLUT2, TIMM9, SAAL1, ATE1, RDX, HSBP1, PLD3, TMPRSS2, AASS, CLCC1, MARK2, GGH, NDUFAF1, CEP350, HYOU1, COL6A1, GRIPAP1, ALG11, MTARC1, CHMP2A, MFGE8, RTN4, PRIM1
